Paper: PMC10551044
Gene lists read by software from the paper's tables and supplementary files (Rummagene). Names were converted to human gene symbols, whatever the organism studied; row order is not kept.

Column: NIHMS1895591-supplement-4.xlsx-PTL-vs-TNL_fold-1_2-Symbol
Caption: associated with APRIL and BAFF expression, we re-analyzed existing human patient placental single-cell RNA-seq39 (**Table S3**)
Genes (181): LGALS1, HLA-DQA1, SEC61G, CRIP1, INSIG1, CFLAR, PTMA, ZFP36, SAMSN1, FAU, EREG, CLIC1, RPS4X, THBS1, CXCL8, MYADM, EMP1, RPL36AL, IL1RN, ANXA1, YWHAZ, ABL2, CD74, FNDC3B, SERF2, CXCL2, ANKRD28, ENO1, PNRC1, CXCL3, HNRNPC, ZEB2, B4GALT1, S100A6, CD163, SOD2, KDM6B, SAT1, PPIA, TIMP1, APOE, ATP2B1, CD55, MCL1, S100A8, PLIN2, MAP2K3, ADGRE5, NAMPT, H3-3B, ELL2, SLC16A10, YBX1, PPP1CB, LDHA, MBNL1, TFRC, TREM1, IER3, RPS16, EIF1, BCL2A1, S100A4, TYMP, SRGN, G0S2, MT2A, FXYD5, CD44, PDE4B, FPR3, RGCC, PABPC4, LRRFIP1, S100A9, FOSB, LAPTM5, HLA-B, RPS20, HLA-DRB1, TSPO, SELENOK, ARL4C, CHMP1B, YBX3, FNIP2, BIRC3, SH3BGRL3, EZR, AREG, MIF, VIM, FTH1, SLC2A3, CAPG, IFI27, PGK1, CYCS, SERPINA1, IFITM3, CTSS, SDF2L1, CTSZ, ATP1B3, RPL13, LITAF, CREM, RPL10, BST2, RNF145, TCN2, RPS26, PPDPF, HSP90B1, TMSB10, CLEC7A, HMOX1, CXCL1, HLA-DQB1, LYZ, PLAUR, ATF4, S100A10, PKM, HLA-DPB1, TSC22D3, LGALS3, OLR1, RGS1, PLEC, ANXA2, BHLHE40, CSH1, KLF6, MMP9, ICAM1, HLA-DPA1, BTG1, GAPDH, MYL6, IL7R, AHNAK, MXD1, CCL20, C1orf162, RPL8, COXFA4L3, FOSL2, GPR183, GSTO1, S100A11, SERPINB9, GNLY, HES4, CD83, HLA-DRB5, HIF1A, TXN, TNFAIP3, MMP19, HLA-DRA, ACSL1, CCL18, RPL36A, UBC, C5AR1, IL1B, TAGLN2, EMP3, VEGFA, NFKB1, JUND, WTAP, UPP1, YPEL5, SDCBP, FLNA, CSTB, PPIF, LMNA, NFKBIA

Column: NIHMS1895591-supplement-4.xlsx-TL-vs-TNL_fold-1_2-Symbol
Caption: associated with APRIL and BAFF expression, we re-analyzed existing human patient placental single-cell RNA-seq39 (**Table S3**)
Genes (105): VIM, KLF6, COXFA4L3, NFKB1, SOD2, PPP1R15A, WTAP, PLEK, CD83, TIMP3, HSPA5, IRF1, PLAUR, RPL36AL, BHLHE40, ATP2B1, ZFAND2A, TSPO, LYZ, CCL4, ANXA1, PNRC1, PLIN2, TIMP1, S100A10, ZFP36, MT-ND2, HLA-DRB5, S100A12, NFKBIA, TAGLN2, RPS26, RPL10, UPP1, CXCL3, GADD45B, AOC1, CCL18, IFI27, SAT1, MT-CO2, FN1, CCL20, MT-ND3, GPR183, DDIT3, UBC, CRIP1, CHMP1B, MT-ND4, TAC3, CD55, CFLAR, LMNA, SERPINB9, EREG, IER3, TFRC, SELENOK, SAMSN1, CD163, EIF5, CCNL1, NAMPT, FCN1, HSP90B1, REL, JUNB, CREM, MT2A, TXN, FOSB, S100A8, IL1RN, S100A9, RPL17, TNFAIP3, ICAM1, CTSS, G0S2, TREM1, B4GALT1, CD44, CXCL2, ACSL1, DCN, PABPC1, CXCL8, MMP19, FTH1, TSC22D3, H3-3B, MT-CO3, EIF1, MAP3K8, MS4A7, BCL2A1, IGFBP1, IL1B, IFITM3, CCL3, MT-CYB, SRGN, PRG2, BIRC3

Column: NIHMS1895591-supplement-4.xlsx-Venn-Common
Caption: associated with APRIL and BAFF expression, we re-analyzed existing human patient placental single-cell RNA-seq39 (**Table S3**)
Genes (15): CD74, MAP2K3, PLAUR, OLR1, COXFA4L3, CD83, SAMSN1, MT2A, IL1RN, IER3, HLA-DQB1, MYADM, KDM6B, FOSL2, IL1B

Column: NIHMS1895591-supplement-4.xlsx-Venn-Hs-Mac-Up-PL
Caption: associated with APRIL and BAFF expression, we re-analyzed existing human patient placental single-cell RNA-seq39 (**Table S3**)
Genes (166): ABL2, S100A6, SDCBP, CREM, GNLY, FAU, CSH1, RPL10, RPL8, LITAF, CXCL8, B4GALT1, ENO1, VIM, CD163, SH3BGRL3, SEC61G, C1orf162, SERF2, LRRFIP1, MIF, ANXA1, PDE4B, SERPINA1, FOSB, PPP1CB, RPS26, EREG, IFITM3, WTAP, S100A9, PPIA, NAMPT, MYL6, IFI27, ATP2B1, S100A11, PPIF, ICAM1, CAPG, HNRNPC, RGCC, PPDPF, TXN, ATF4, APOE, TAGLN2, HLA-DRB1, CHMP1B, BCL2A1, CFLAR, LYZ, FLNA, MCL1, PGK1, CRIP1, TIMP1, TYMP, SLC16A10, NFKB1, GAPDH, CYCS, GPR183, TSC22D3, TREM1, BIRC3, TCN2, TSPO, S100A4, PABPC4, BST2, RPL36A, RNF145, CD55, EZR, CD44, HMOX1, BHLHE40, UPP1, KLF6, LGALS3, HIF1A, YPEL5, ZEB2, MBNL1, ARL4C, PKM, RPS4X, HLA-DPA1, AHNAK, YWHAZ, SLC2A3, HES4, LMNA, INSIG1, EIF1, S100A8, ANXA2, HSP90B1, HLA-DPB1, CSTB, CLEC7A, G0S2, TFRC, SERPINB9, YBX1, CCL20, EMP1, PNRC1, NFKBIA, CTSS, HLA-DQA1, LGALS1, C5AR1, EMP3, YBX3, SOD2, RPL36AL, ATP1B3, H3-3B, SAT1, FNDC3B, AREG, MXD1, FPR3, SRGN, CXCL2, RGS1, ELL2, SDF2L1, RPL13, UBC, CCL18, MMP19, ADGRE5, VEGFA, IL7R, SELENOK, MMP9, GSTO1, FNIP2, JUND, THBS1, RPS20, ZFP36, HLA-DRA, LDHA, HLA-DRB5, HLA-B, FTH1, ANKRD28, CXCL3, BTG1, TMSB10, CLIC1, PLEC, ACSL1, LAPTM5, TNFAIP3, PLIN2, CTSZ, CXCL1, PTMA, RPS16, S100A10, FXYD5

Column: NIHMS1895591-supplement-4.xlsx-Venn-BAFF-down
Caption: associated with APRIL and BAFF expression, we re-analyzed existing human patient placental single-cell RNA-seq39 (**Table S3**)
Genes (176): EDN1, PDGFA, TMEM176B, CYTH4, PTPN12, GFPT2, MS4A6E, VEGFC, LPXN, SPHK1, MT1G, NT5C1A, LIPG, CD86, PTGES, MT1E, DOK2, TTC19, SOCS3, STK17B, PLA2G4A, RND1, PLTP, ODC1, DUSP4, MILR1, PLOD2, CCL23, NEK6, CCND1, CCL17, MT1A, FCGR2A, ST7, TMEFF1, CGREF1, SLC12A4, CEBPD, CSF3, ACOT7, RCL1, DENR, FCGR1A, RRP15, CCL15, PSAT1, BATF, SEMA4C, RAB20, PID1, SERPINB8, PIGF, MT1HL1, PDPN, IL1A, DOK3, GNA15, CD300LB, LRRC25, UCHL1, SLAMF9, JARID2, SLC20A1, RAC3, IL19, NAB2, ID1, PLK3, BTG2, PTPN22, IL4R, MT1M, OLFM1, EVI5L, ACVR1B, MID1, CD164, CCND2, FYN, PPP3CC, CD33, PTGS2, CD79A, FCGR3B, SCIMP, AGPAT4, SLC39A14, MS4A6A, TMEM176A, MMP13, SERPINB6, LYN, OAF, GRAPL, ERRFI1, SDC4, F11R, TOP1, CCL4, DAB2, RGL1, DTX2, FCGR2B, IL2RA, TARM1, FGR, GPSM2, IFNAR1, LAD1, HBEGF, IFITM1, WSB1, SLC9D1, MSR1, GRAMD1A, CD14, SERPINB2, FCGR3A, MAGOHB, SLC28A2, LAG3, CCL2, SMOX, FCRL4, MT1X, CCL4L2, TLE3, TNFSF9, MAP3K8, UBTD1, EML4, MT1F, MRPL52, GAS7, TGFBI, MT1B, ALAS1, EML2, SIGLEC6, FOS, RGS14, SBNO2, ADORA2B, SYNE3, CCL22, ZBTB32, SLC2A1, TNIP3, PTX3, PSMA6, HAVCR2, TNIP1, BCAR3, ARMC7, GRAP, MT1H, IGF2BP2, MCOLN2, POLM, KCNN4, RALGDS, DUSP1, CCL7, IFI16, STK40, HLX, HAMP, TIMD4, F3, SDC1, IL10, FCGR2C, PLP2, RAPGEF5, CCR1, RBPJ

Column: NIHMS1895591-supplement-4.xlsx-Venn-Common-all
Caption: associated with APRIL and BAFF expression, we re-analyzed existing human patient placental single-cell RNA-seq39 (**Table S3**)
Genes (8): IL1B, CD83, COXFA4L3, IER3, SAMSN1, PLAUR, IL1RN, MT2A

Column: NIHMS1895591-supplement-4.xlsx-Venn-BAFF-down_PL-Mac-up
Caption: associated with APRIL and BAFF expression, we re-analyzed existing human patient placental single-cell RNA-seq39 (**Table S3**)
Genes (7): HLA-DQB1, CD74, MAP2K3, KDM6B, MYADM, FOSL2, OLR1

Column: NIHMS1895591-supplement-4.xlsx-Venn-TL-Mac-up
Caption: associated with APRIL and BAFF expression, we re-analyzed existing human patient placental single-cell RNA-seq39 (**Table S3**)
Genes (30): PLEK, MS4A7, ZFAND2A, IGFBP1, TAC3, FCN1, MT-ND3, IRF1, REL, HSPA5, DCN, PABPC1, CCL3, AOC1, RPL17, MT-CYB, MT-ND2, JUNB, PPP1R15A, CCNL1, MT-CO3, TIMP3, PRG2, MT-CO2, DDIT3, EIF5, FN1, MT-ND4, GADD45B, S100A12

Column: NIHMS1895591-supplement-4.xlsx-Venn-TL-Mac-up_PL-Mac-up
Caption: associated with APRIL and BAFF expression, we re-analyzed existing human patient placental single-cell RNA-seq39 (**Table S3**)
Genes (65): CXCL2, TNFAIP3, RPS26, PLIN2, PNRC1, ACSL1, FTH1, RPL36AL, B4GALT1, CTSS, NAMPT, GPR183, LMNA, IFITM3, EIF1, MMP19, CCL20, TXN, CXCL8, ICAM1, CD163, TFRC, G0S2, S100A8, LYZ, UPP1, ATP2B1, TAGLN2, CHMP1B, IFI27, SRGN, TSPO, SERPINB9, EREG, CD44, CREM, HLA-DRB5, H3-3B, CRIP1, CCL18, ANXA1, TSC22D3, BHLHE40, SOD2, HSP90B1, RPL10, CD55, BCL2A1, VIM, CFLAR, NFKBIA, FOSB, NFKB1, WTAP, SAT1, SELENOK, BIRC3, S100A9, ZFP36, KLF6, TIMP1, TREM1, CXCL3, UBC, S100A10

Column: NIHMS1895591-supplement-4.xlsx-Venn-PL-Mac-up
Caption: associated with APRIL and BAFF expression, we re-analyzed existing human patient placental single-cell RNA-seq39 (**Table S3**)
Genes (101): YBX3, FLNA, GNLY, CSH1, ENO1, LGALS1, MCL1, MXD1, LAPTM5, SERPINA1, ANKRD28, FNIP2, PPDPF, FAU, RPS16, GSTO1, GAPDH, THBS1, AHNAK, SERF2, VEGFA, HMOX1, ABL2, LDHA, INSIG1, SDCBP, TYMP, HLA-B, PDE4B, BTG1, CAPG, PPIF, HES4, SLC16A10, ANXA2, PABPC4, PPIA, IL7R, CLIC1, HIF1A, LITAF, S100A4, PLEC, LRRFIP1, HNRNPC, LGALS3, RPL8, CXCL1, RNF145, ADGRE5, APOE, PPP1CB, HLA-DRA, HLA-DRB1, RPS4X, AREG, ATF4, ZEB2, JUND, SEC61G, MIF, ARL4C, RPL36A, YPEL5, HLA-DPA1, TMSB10, EMP1, YWHAZ, SLC2A3, YBX1, MMP9, HLA-DPB1, FPR3, SH3BGRL3, RPL13, ELL2, ATP1B3, SDF2L1, C1orf162, C5AR1, CSTB, CLEC7A, PKM, PTMA, CTSZ, MBNL1, EMP3, TCN2, RPS20, EZR, FXYD5, RGCC, BST2, S100A11, HLA-DQA1, RGS1, PGK1, MYL6, CYCS, S100A6, FNDC3B

Column: NIHMS1895591-supplement-4.xlsx-Venn-BAFF-down_1
Caption: associated with APRIL and BAFF expression, we re-analyzed existing human patient placental single-cell RNA-seq39 (**Table S3**)
Genes (174): BATF, RRP15, MT1E, EDN1, HAVCR2, MS4A6E, CGREF1, PLTP, CCL7, PLOD2, RBPJ, RGS14, MSR1, PPP3CC, LIPG, TMEM176A, ODC1, LAD1, SEMA4C, ID1, FYN, CEBPD, SERPINB6, IFNAR1, SLC9D1, NAB2, PDPN, MT1A, FCGR2C, MT1F, LYN, IFI16, PLP2, SLC12A4, CCL15, SLC39A14, CCL4L2, PTPN12, WSB1, OAF, DENR, FCGR3A, HAMP, MT1M, MT1HL1, JARID2, CCL22, RGL1, DTX2, TMEM176B, DUSP1, GAS7, PTGS2, ERRFI1, MT1G, PDGFA, CCL23, RAB20, PLA2G4A, SERPINB8, STK40, CD33, CYTH4, RND1, CD86, STK17B, IL19, EML4, TTC19, TNFSF9, DUSP4, SERPINB2, FCGR1A, TNIP1, MS4A6A, PSAT1, UCHL1, SLC20A1, NT5C1A, GRAMD1A, TNIP3, RCL1, RAPGEF5, BCAR3, RAC3, LAG3, ALAS1, CD164, PIGF, PID1, RALGDS, FGR, GRAPL, SDC4, ARMC7, BTG2, SBNO2, TGFBI, F11R, GRAP, NEK6, CD14, EVI5L, PTGES, CCND2, MRPL52, TLE3, LRRC25, GPSM2, CCND1, IL4R, MAGOHB, CD79A, EML2, PTPN22, MILR1, VEGFC, SLC2A1, TARM1, UBTD1, IGF2BP2, SMOX, TMEFF1, OLFM1, ADORA2B, SPHK1, FCGR2B, CCL2, DOK2, IL10, FCGR3B, DAB2, ST7, SIGLEC6, PSMA6, PTX3, MMP13, GNA15, SYNE3, FCGR2A, SOCS3, CCR1, MT1B, F3, GFPT2, HBEGF, ACVR1B, POLM, IL2RA, SLC28A2, MCOLN2, MID1, PLK3, FCRL4, ZBTB32, KCNN4, HLX, DOK3, TIMD4, MT1X, SCIMP, CCL17, TOP1, ACOT7, CD300LB, MT1H, LPXN, SDC1, FOS, IFITM1, SLAMF9, IL1A, CSF3, AGPAT4
